Gene lists read by software from the paper's tables and supplementary files (Rummagene). Names were converted to human gene symbols, whatever the organism studied; row order is not kept.

Genes (1660): USP27X, OSGIN1, DRC11, SPRR3, IL23R, MINK1, ZNF429, MATK, INHBA, SARAF, NT5M, PPP2R5B, FGFBP3, OLFML3, NAV1, BANK1, RNF112, AKAP12, FXYD3, CYTH4, DEGS2, SYNPO2L, H1-3, ARHGEF4, CEP55, TCTN3, NOVA2, SLC33A2, SLC22A15, PCLO, NCAPG2, TESPA1, IL10RA, CHST13, DUOX2, ZKSCAN3, PDGFA, C1orf216, CXCL9, CTSW, CYP27A1, TFF3, SLC4A4, SLC37A4, TP63, C16orf89, CD40LG, CDC42EP4, TRABD2A, SYT14, GZMH, KLRG1, SLC8A3, CIMAP3, FST, SOD3, HPGD, ADAMTSL1, ARHGEF10L, GSG1, EEF1AKMT4, MYC, LIMD2, PFN2, AQP1, CD14, GZMA, CCN3, CHRM3, TPX2, UBE2M, MGP, ANK2, RNF17, NEURL1, COX7A1, TPBG, ALG3, TSHR, SLC5A12, ASNSD1, CDH13, POM121, CBX2, PIK3IP1, GRM1, TMEM219, TAF2, GOLT1A, EPDR1, NKAIN2, ITPR3, UBAP1, DKK2, COL6A5, C7, SPP1, FH, CPXM2, KIF21B, CNGB1, NBPF20, AHNAK2, TNFSF13B, SHANK2, FOXE1, PIP5KL1, ADAMTSL2, MEIOC, KRT5, APOL1, BTK, NUF2, KLHL4, MSRA, APOBEC3A, KBTBD11, MUC6, POLR3GL, THYN1, HEPHL1, CRISP3, SLC5A8, PKP2, TRIM72, DNAH8, JAG2, KCNA3, LRRC72, PRKAR1B, XIRP1, AFF3, FOLR2, TMEM14A, GLIPR2, TOR3A, FKBP8, ZNF541, GDF15, TMPRSS2, EBF2, SNAPC1, CBLN1, SLC6A16, H2BC7, ALKAL2, OTOP3, NIBAN3, TEKT3, PSMB3, MRPS34, DSG2, HLA-DPB1, INAFM1, MMRN1, CYP19A1, FBH1, VGLL2, STARD10, TFAP2B, RIOX1, CDCP1, DUSP4, MMP20, GSDMC, IRAG2, HMGXB4, PLA2G3, C1QTNF2, GPR161, BAIAP2L2, CLEC9A, TMA7, TONSL, HCN1, ZNF671, SPI1, FCRLA, CHRNA5, LIPA, CCL21, PKD2L1, GLDC, ABHD17C, DPT, SACK1G, SLC43A1, RAB3C, BPIFB1, RORC, ERCC4, CETP, TCTN2, PIR, CASTOR1, NTNG1, LAPTM5, DLX6, SEPTIN4, CSF1, FOXQ1, C12orf56, SHLD1, RABL2A, GRID1, MVD, ATG16L2, NHERF2, TRIP13, F2RL1, PLA2G4E, RRP1, KLHL13, SYNE3, LAMA3, C19orf44, TSPAN32, GPRC5B, TMC8, EIF6, G6PD, SLC7A11, TRDN, FANCI, SPDYE5, CFAP96, STMND1, MS4A4A, CCDC192, TLR4, CCDC152, MT-ND4L, BCL7B, SLC25A5, ADAMTS20, C15orf62, MORC2, SULT6B1, DOK6, FGFR2, KATNA1, UBE2T, LPL, INO80E, S1PR5, FAM3D, SLC27A5, CKMT1A, PIGB, SCML2, RGL4, FAM178B, FYN, PRR11, NOG, LTB4R2, TXNL4B, NOP2, CABP4, SLITRK2, BTLA, IL34, ULBP2, POLQ, HNMT, S100Z, WFDC12, MT-CO3, PTH2R, CIT, DAAM2, PLXND1, RIPPLY3, CREBZF, GPX2, KLHL32, TDRD5, TPRN, APOBEC2, ADGRE1, IMP4, TNFRSF13B, DFFA, C21orf58, ADAM28, C17orf67, KIAA1210, SELL, F2RL3, TSPAN31, CCDC80, SPRR2B, PLA2G6, POLN, CILP, CD74, ATP6V0E2, LOXL4, RNF157, CAP1, CAVIN1, ZNF749, TNNT3, ADCY1, EYA2, LANCL2, LMOD1, KLHL11, CKMT1B, HIKESHI, ICOS, MCM10, GUCY2C, CCL19, ZGLP1, KIAA1549L, DUSP26, ZAP70, LYPD6B, TLCD3B, CHIC2, PLEKHO2, STAB1, SPN, LHX2, CDCA4, TTC16, IFT43, ADA2, UBAP1L, BRCA2, DLK1, XXYLT1, STC2, CD226, H2AC20, ZNF592, CD1D, CRACR2A, MAPKBP1, EGFR, LOC102724594, CAPN14, IDO1, CKAP2, KLLN, BMP2, IL1R2, NLRC4, TPM2, PNOC, DPEP2, TRNP1, RNF212, NUP210L, PSCA, PIMREG, PDK4, CD163, SLC12A1, KIAA1755, VWA5A, SMCO4, SMPX, CLDN11, CD5, MT-ATP6, KCNMB3, GRIN2D, PLA2G10, GSR, NELL2, TLR8, MYO1H, SEM1, ULBP3, SLC47A2, ZG16B, IRX4, TRAPPC5, SHISAL1, WDR19, FAM162B, RPRM, DES, SLC39A4, BLOC1S2, TESMIN, TAL1, DOK1, PAK6, PCDH19, HOXC9, AP4M1, MGMT, ISG20, CKB, CDKN3, ZNF257, PKM, HAS3, THAP10, CD52, CUTC, CD247, SLCO2A1, TMEM203, CELF2, TRPV2, FASTKD4, PPP1R14C, MEIS3, CA13, SYPL2, LRP2, ZNF85, PARVG, FNDC10, KIF18B, HYPK, TAGAP, DDO, NEDD4, ADIPOQ, DHH, ABCA6, FOSL1, NPNT, ACKR1, UGT1A1, PRKCB, ZNF804A, DHRS4L2, ITK, FCHO1, ADRA2A, ATRN, PTHLH, NBPF15, SORBS2, PLEKHG4, MRPL12, KRT1, ATP23, HTRA4, CLDN7, TTYH3, SNX20, APOC1, SIT1, BNC1, DLX5, TIPE2, CALR, GSTM4, CYP2C9, AGPAT1, DHCR7, FRMD5, IMPA2, SACK1B, NLRP10, SDK1, ZNF582, BEX4, SLFN14, B4GALNT3, TMEM178B, RSRC1, ADSS1, GIMAP1, COL16A1, STX6, CTSV, RAB3B, SLC16A5, EEF1A2, NDRG2, XRCC3, SWI5, PCYT1B, CHRNG, KCTD15, TNFRSF17, ZNF596, USF1, GBGT1, RASSF1, PCDHGA5, MAPRE1, PTPRC, ATAD2, IER3, SH3BGRL3, GALNT18, STC1, ZNF14, RNF187, TMEM176B, SUSD3, MYOZ1, BEND4, KMT5A, CRIP2, HSPA1B, BCAM, YEATS4, TACR2, MED15, TMEM63C, IL2RB, PAQR3, SLAMF6, DUSP5, AMTN, RASSF9, ZNF763, LILRB5, ELN, RASGRP2, C12orf42, PTGS2, FDX1, ATP9A, ARHGAP24, MAP6, GDF7, MIEN1, AVEN, CLSTN3, FGFBP2, JAKMIP3, SCN11A, ABCC10, CTNNA2, FDPS, HAVCR2, GIMAP4, KCNJ2, PLAC8, C10orf143, DNAH5, KIF6, NDUFA13, GRHL2, HAMP, MANEAL, CD4, SLC2A1, PAX1, IGLL5, SOCS3, RASD2, KRT34, EIF4H, FCER1G, MBD3, PPM1M, GZMM, PLEKHS1, ZNF135, KRT9, BATF, BAIAP2L1, SLC7A8, C19orf38, TICRR, CRTAC1, ANLN, KIF19, SLC4A3, SLC2A10, ABCB4, OR7C1, JAML, NKG7, OSMR, FCER2, TACR1, TACSTD2, CNTROB, FAM89A, UNKL, RBM46, LILRA2, CDO1, NTRK3, ANKFN1, THNSL2, CD27, RUBCNL, PSTPIP1, HSPB3, THBS4, PTPRK, IGSF6, ABCC6, EEFSEC, PDLIM2, FBXO27, PYGB, CNTNAP2, ITGA3, RAD51AP2, GRIP2, PYGM, MET, MYH3, LYPLA2, OR3A2, MVB12B, SLAMF8, OCIAD2, TCN1, TNFSF8, LILRB2, SIGLEC1, MYO1F, CGA, HSPH1, TCFL5, NCF4, TRMO, MED24, TRPC6, NCKAP1L, POU6F1, MPPE1, CHI3L1, TSPAN7, MYL2, PCDHA4, TBX21, GPR39, ASCL4, NRG2, MYH15, PTH1R, NTHL1, EHD2, VAV1, ALOX12B, APOBEC3G, ACKR3, MYLK4, SLIT2, EPCIP, C2orf42, CYP2U1, JADE3, TTI2, FAM180B, SEC16B, WNT3A, MMP9, SLC16A9, DOCK8, LMOD2, DUS2, FAT1, CALB1, CCDC190, ITGB2, CTXN1, ZNF575, MEOX2, SGCA, HMCN2, ABCB1, PLAC9, EML5, ADAMTS14, RTKN, WDFY4, PALM, TMEM14C, AZGP1, MT-CO2, TBC1D10C, PARP16, NCS1, SH3BP4, RAB41, TLR10, CLNK, ARAP3, SACK1D, ATP5MJ, ZNF583, CLDN1, PALB2, ENAM, SACK1H, TDRD6, BDKRB1, SH2D3C, TNNC2, CLU, DISP2, WASF3, COTL1, TFE3, ZFP41, TROAP, PIK3R5, DIO3, SEMA3G, PRKCQ, ADCY6, SCN1B, PAX5, SLC39A1, PREX1, C1orf141, PRUNE2, CHST3, ZNF790, CD22, LAT, CD6, ETV4, GPR132, TXLNB, WEE2, CENPF, DNAI7, PRSS21, SNCA, AIFM3, PARD6A, HGH1, PTGFR, MT1G, HOXC8, STAT4, IL11RA, STARD8, L1CAM, ST8SIA6, GOLGA7B, CNTN4, TMEM186, ITM2A, VWC2, AKR1B10, MYO18B, SRPK3, EN1, SMYD5, PDZRN4, TRPV3, STX19, GPC1, MYBPC1, TUBGCP6, CST4, DPM2, PKD1L1, FBXO17, DOCK1, FUT7, RGN, MMP3, TBX15, FTSJ3, TNFRSF10D, MAPT, CYTIP, TRMT1, F5, C1orf105, F12, COL14A1, MB, ALKBH2, RASAL3, RCC2, SHISA8, GCN1, FRRS1, GIMAP2, CD3E, PRB1, ORC1, NDUFA7, MYL11, HMGA2, MUC4, FLNC, LCE2B, CXCL8, GDA, ENPP4, CARD14, IL1RN, CASQ1, CA1, MRPL52, GLYATL2, ARHGAP25, PLEKHG7, PRND, MYBBP1A, NRAP, AACS, RIPOR2, SLC23A3, IL2RG, BIRC5, PLEKHH1, CFAP251, FLI1, CD28, FSIP2, CRACR2B, TWSG1, KRT17, ANXA2R, LY86, ZNF382, UBE2S, CDHR1, SPIRE2, LRP4, SLC14A1, SF3B4, FLAD1, FAP, MBOAT7, SEC11C, IFFO1, VDAC1, HCLS1, SLC3A2, TSPAN5, DNAH14, RASSF2, ADAD2, SIDT1, KDM8, FYB1, EFNB1, OR10A5, MYD88, FAM131A, FHIT, TMEFF2, CHLSN, TNC, RIBC2, ATP8A1, ANKRD33B, RTP5, SLC19A3, IL18BP, RNF183, C6orf141, CALU, MND1, CLEC2D, SLC22A14, ZNF880, SLIT3, LAIR1, PIGF, BCCIP, MARCHF3, ABLIM2, CD53, MIS18A, CRTAM, SIGLEC8, HNF1B, TEF, LRSAM1, SMC1B, PTPRU, TMEM213, COPZ2, ADGRL3, SLC6A15, AQP5, LILRA4, GRAP2, SENP2, MAL, UBE2V1, MKI67, CFP, NIFK, CCR2, LGI4, IRX5, TESC, LCE3D, CCDC124, SULT1C2, A2M, PIH1D2, SPRR2G, TSKS, SLC13A1, ABCA8, CD34, RPA4, TCL1A, NTS, CYBB, PRRT2, SKP2, CIBAR1, CFAP299, SLC25A29, SPRED3, ADGRD1, ARVCF, GAS2, NHLH1, FGF19, CRISPLD1, CXCR4, CD84, TRPC3, AICDA, HDC, COL7A1, RALGDS, DMBT1, EDN2, TMEM106A, PDLIM3, TICAM1, HCST, GOLGA8N, DPF3, ZNF831, PPP2R5D, ERI3, BBLN, EFNA4, NR2F1, GNGT2, KLK10, ALOX15B, RAB38, LYNX1, FPGT-TNNI3K, EPCAM, XIRP2, POU2AF1, PRH2, PRF1, PKD1L3, CR2, ANKRD1, MEI1, CFAP53, MITF, SENP5, CD19, MYO1B, RTN4IP1, VNN2, RNASE1, SYT17, CCNB2, ZNF337, BOC, FBP1, FAM13C, NPW, MS4A1, MYOM1, FOXB1, HOXB13, ACTA1, EVI2B, VPREB3, GNE, IDO2, MRPL37, NR2F2, FCRL2, SMAD9, AKAP8L, IGFBP3, LINC02798, RBP5, AGFG2, HOXA5, RGS2, MTUS2, LYAR, ZC3H12D, RNFT1, ITGA6, FBLN7, SKAP1, CCT5, CCDC183, VGLL4, HIF3A, AKNA, ECT2, ANO1, STAC3, TLCD1, NR1D2, KBTBD8, A2ML1, RS1, CR1, CDCA5, LPAR4, ACTR1A, RNF125, SHROOM2, GSTM3, KLRF1, CXCR3, RPS3, C2orf92, MYO3A, SERINC2, SLC6A17, VENTX, PRICKLE3, SCN2A, SQLE, ATOH8, MAPK8IP2, LSM1, TFPI2, ZNF540, EMB, RADIL, CD79A, TTK, ST8SIA3, SDC1, IFNAR2, DRG1, NIPSNAP3B, DCLK1, ABHD11, FABP4, NUDT18, UBASH3A, RHOU, ACTN2, KRT16, SATB1, ITGAL, RAD23A, ASTN2, ZSCAN31, NUBP2, LMO2, XRCC2, SRRM3, MACROD1, SEC13, PSAT1, CTBP2, IRF8, MEF2C, TMEM233, SHC4, CD37, FOXN1, TMPRSS11B, PSPH, TRMT61B, RPUSD1, NEK11, TMEM119, SLAMF1, MAU2, ATRNL1, FANCB, SPINK6, BASP1, SRM, SEZ6, OR4E2, PAQR5, MRPS17, COL4A6, GPSM3, PEX19, ARSI, XKR8, C1QC, PCDH7, MATCAP2, PPIL3, SYT7, CSRP3, GRPEL1, GNA14, PKIA, MBD6, PTPRZ1, DUSP18, NPDC1, AKR7L, DNA2, TNFRSF13C, CERKL, CA2, PLA2G4F, APOE, IQGAP3, CD96, MTMR8, NUDT8, KRTCAP2, VSIG2, HR, KLHL41, PSMC3, AKR1C1, ANXA9, SLC25A1, C1QTNF7, STN1, ASB5, HOXC10, CDCA7L, CACFD1, FJX1, SOBP, DOK2, COL1A2, CEACAM7, MYBPH, KANSL3, NCDN, C8orf33, PROSER2, PRPF4, CRYM, RPL15, BRMS1L, BPIFB2, ADARB2, SLC27A4, SAMD1, MFAP3L, ZNF717, NECTIN4, ENAH, CLECL1, SERPINE1, DIAPH3, XTBD1, MS4A2, ASB11, HLA-DMB, FAM107A, PLK4, ZNF528, PNCK, RAB37, P2RY2, EDDM13, TMEM217, GCAT, ZBTB16, SASH3, PPFIA1, CD48, PSMC1, GJB6, RERG, SPINT2, ARSL, ATXN7L3, EIF4EBP1, THAP8, LILRB4, ZNF724, PRR36, GIMAP5, DRC9, CALML5, EOMES, TMEM71, DNAJC5B, MS4A6A, FAM185A, TTN, CAMK2B, FCN1, SPOCK1, SNX31, HOXD11, BHLHE22, PLAU, GIMAP7, PADI4, OXGR1, RSPH4A, KNL1, PLPPR4, TMEM200A, KRT75, CD1E, ADAM30, COX6A2, HAP1, GFRA1, MT-ND4, CXCL12, IPCEF1, SLN, G6PC1, RPL39, NFE2L3, CCR7, TRRAP, FHL1, GJB3, NXN, DPF1, KMO, ASPRV1, CA3, NICOL1, BMF, RIMS3, SH2D1A, SLC44A5, HBEGF, LTB, SH3BP5L, PFKFB4, GPR137, KRTDAP, VEGFA, MON1A, BTG2, FAM124B, METTL26, NTAN1, H4C3, GJB7, NDUFS6, MMP1, ZNF408, HBB, NUDT22, PI3, TRAT1, GINS1, PRC1, C5orf15, ADAM29, NBEA, CMTM7, SCML4, ANXA8, RGS13, LIN9, PADI1, KIF2C, CATSPERG, POPDC2, CCL22, TMPRSS5, KCNS3, MTBP, RUVBL1, SYCP1, MT-ND5, CTSS, MMP8, MFNG, HEATR5A, P3H2, MAN1C1, WRAP73, ZDHHC1, ST6GAL1, FBLIM1, TYROBP, FSD2, NLGN3, ADORA3, IFT52, BRS3, PPIP5K1, TGFB1I1, JAK3, DYRK3, SCUBE2, CARD11, IGF1, GJA4, GDF10, POTEF, LGALS9B, H1-4, RIBC1, CD36, BCAS1, ATP1B2, DEPDC1, CSN1S1, EHHADH, MYRF, PKD1, FZD6, EFCAB10, TBC1D10A, SMG7, AFG2A, TTC24, PABPC5, IGF2BP2, CCDC144A, MARCHF6, MACROH2A2, DNAH17, ADAM15, SQSTM1, PDPN, EGR2, SH2D5, UBB, SLCO1A2, FCGR1A, GGTA1, HS3ST2, ZNF367, C3orf52, GPR174, CST7, RHOH, CTTN, C3orf18, VNN1, PLAAT3, ADCY8, ANKRD44, PRR12, KRT14, PBK, ADAM23, CASP5, MCM5, CRNN, MROH9, GNG7, MYL1, UGT2B7, KLRG2, GCNT3, ABCA10, PDE11A, STIL, AJAP1, CYP2D7, APBB1IP, DVL3, OSCAR, PRELP, ERRFI1, MAB21L3, SOWAHD, HOXD10, HOXC6, SMCO2, VSIG4, FCRL4, SLC25A23, SLC9C1, SCN8A, RARA, KRT6B, NR5A2, SNX22, APLN, EFHB, TBX1, LARGE2, HSPA8, SLC10A7, PI16, TEX14, MUC12, TWF2, TMEM150B, SLC1A4, SGCD, CPA2, FOS, TRIM31, KRT4, GPRASP1, SEPTIN6, RDH16, MUC21, ARID3B, FBXO43, POM121C, ARHGAP4, MCM7, KLC3, TPO, TTC9, BCL3, HNRNPAB, TYMS, CDCA7, SYCE1L, PLAAT4, SMKR1, FCRL3, GPR12, PROSER3, ATP6V0B, LGALS2, FAM78A, ATP6V0A4, P2RY14, CPEB1, HIRA, QTGAL, TMSB4Y, LST1, TFB2M, H4C9, TCAP, ITGA7, PLA2G7, KRT86, PLCXD3, NFAM1, GMFG, ARHGAP39, CPNE5, SPATS1, SYP, CHIT1, ANGPTL1, STMN2, STK11, PPP1R3C, FKBP4, TCP1, EDA2R, KIF18A, R3HDM4, PPP1R1A, GMPS, SPINT1, SH2B1, BCR, PDZK1, HS3ST3B1, USH1G, SERHL2, LAPTM4B, FER1L6, FCRL1, ZNF726, HSPB7, CIITA, DNAJC17, PPBP, LAMB3, OR10D3, MPPED2, RAB20, PXMP2, CYP4F11, MIPOL1, ZNF214, GPD1, THEMIS2, NMB, PLEK2, DMP1, PIP4K2C, PRSS22, UBE3C, NPFFR1, STAP1, C16orf54, SEC61G, RCC1, SCNN1B, CDC42BPB, COL17A1, TSPAN8, BCL2L15, SIX4, WNT4, MYH14, MMP7, SNAI2, ASB2, CBFA2T3, S100A14, SLC35G5, CYCS, NEFH, USP42, KIF4A, PARP15, IFT56, PNMA2, C1QTNF6, CLEC17A, RAMP3, CDK5RAP3, MFAP4, EFCAB7, SMIM22, IL1RAP, RNF43, CILK1, QTRT1, AJUBA, AKAP6, DHX34, HRC, OAT, GFUS, FITM1, BMP3, CSPG4, CDH1, ITGB4, SEPTIN3, ABCD4, GAPT, HSD11B1, KIAA1549, LMOD3, PRR9, GATM, KIT, CHI3L2, LAMC2, UPP1, SLC25A26, USP6, CRIPT, ZNF30, PMEL, SIGLEC6, P4HA2, ACOT8, C1orf54, GYPC, MYZAP, MPEG1, CCDC9, SDK2, TNFRSF11B, PPP4R4, PLEKHO1, OR8B3, CHRNA1, DENND1C, PLA2G2D, KPNA2, N4BP2L1, GGT7, CD8A, MYOM3, MB21D2, CARD10, PARPBP, PTGES2, RBP1, PPP5C, MAGIX, NEB, TPI1, ANKS4B, CUEDC2, SERPINB9, SV2B, FRZB, ABCC1, SCGB1A1, HOXC13, SLC38A11, CP, KCNAB2, CXorf38, DNMT3B, CCRL2, DKK3, CCR10, SRSF5, FZD2, PSMD14, SRSF9, CREB3L4, STK32A, PTPN6, MUC5B, SMIM29, NUP155, TDRD7, C1orf226, PYCR3, NDUFV1, NFIL3, FAM111B, ADCYAP1R1, FGR, FBXL18, CEACAM21, MST1R, EVC2, PADI2, KLK7, ESPN, CLEC10A, PXK, SEZ6L2, NUP62CL, EBF4, CD1C, PRDX1, ZNF626, SLC10A6, PSMD5, STON2, DLGAP1, AMOT, PDE6G, LDB3, B4GALNT1, CPED1, CLASRP, SDHAF4, ATP1A2, ADH1B, WNT7B, CTSK, GRIA1, HLA-DQA2, CD320, NEK10, EXTL3, DNAJC9, P2RX5, SPATA32, PCYT2, STON1, AQP7, HVCN1, GAB2, FAAP100
Column: MCO2-7-e70582-s001.xlsx-S4-Unnamed_8

Genes (1310): ASIC1, CAP1, DSG4, DOK1, ELMO3, VNN1, HAVCR2, TMT1A, SPEG, CORO7, KCNJ5, TSPAN5, APRT, PPIP5K1, HSPA8, CCDC125, FCER1G, SIRPG, CD101, H2AC4, XIRP2, CD163, MGMT, TMEM256, GTF2F1, ZNF671, ZNF547, PSMC1, OBSCN, VPS11, PRKAB1, TP53BP1, TRIAP1, YEATS4, KIF26A, RIOX1, ARSI, FAM89A, MTMR3, C9orf40, SLC39A11, SERP2, VRK1, HDHD5, FGF10, PXDN, SMC1B, AGAP9, SERTAD1, IL1B, ATP13A3, SORBS2, CD200, LORICRIN, JPH1, MAN2B1, ITGA1, WDR74, TGFB1, MRPS2, DPEP2, MFGE8, DPM2, METRN, LTBR, ALK, WFDC12, SCN1A, WDR90, NHLH1, TIPE1, NLGN2, GAB3, BLOC1S2, MACROD1, SLC61A1, IFNLR1, SLC10A2, REC8, TICRR, MNS1, RASSF1, TKT, RPL15, ACE, MBD3, HOXC8, KRT14, CAPS, BTK, SIGIRR, H4C3, NCAPH2, EIF4H, KLHL11, RNF157, AP1S1, GAL3ST4, TMPRSS5, SRP9, CCR8, HCST, ASXL3, GOLGA6L7, CNPY2, HYAL2, PYGO2, TMEM267, TMEM53, LRRC45, FAT1, CD276, TBC1D10C, ANTKMT, CXCR3, TDO2, RNF122, AAMP, GIMAP7, GRIP2, ADAM15, CDC14B, TLR2, PPFIA3, KLHL35, USP44, ARFRP1, HDAC10, SLC31A2, PIK3CB, DFFA, M6PR, CLIC1, METTL22, GLIS1, SULT2B1, CTNNBIP1, PIGW, THAP7, NBPF14, PAPPA2, MRPL28, EYA2, NR4A1, RDH10, TACSTD2, C3orf52, FOXO4, NTN1, NSUN6, FOXN1, CAPN14, ANKRD29, PRMT2IP, PRDM15, PAFAH1B3, NFAM1, DTX3, TAF2, TMEM63A, FNDC10, MPPED2, NR2F1, SQSTM1, WDR86, CNN2, INTS5, S100A6, DPY19L1, PAK4, AP3B2, IL2RG, RYR2, GPR27, WASHC1, PIM2, PDLIM2, ATRN, FLII, KCNMB4, PDIA3, CPVL, ST8SIA3, NR1H3, SDHB, TMEM44, NDUFAF3, RAMP2, HBEGF, FOLR3, TLR8, MT-ATP6, TP63, TAGLN2, GSTZ1, BUD31, LRR1, ABCC10, MOB1B, GPT, PSMG1, DVL2, ZNF335, MYO16, CLASRP, ELOVL4, ECSIT, ZNF469, DCXR, PON3, SLFN14, CAPN3, ATP6V0E2, PEBP1, MAL, RHEBL1, ZNF428, BCAS3, PYGM, RCN3, SRSF9, CYS1, AKNA, NXT1, SLC2A9, C15orf62, ARHGAP9, ASAP2, RIBC2, SNRPF, SHROOM1, DDAH2, TMEM39B, ZFP41, FLAD1, FAM131A, SUPT6H, ZXDB, USP18, SLC25A20, SLC36A1, KLHL25, CNOT1, FDPS, SHLD3, CRNN, H1-5, OSTC, CEP57L1, MT2A, TNFRSF13C, APOC1, HBP1, CPXM2, CDC42EP5, STAG1, GPR108, GPHRB, MARCHF2, BGN, LPL, TNFRSF17, TYROBP, PEMT, BPIFC, NR1D2, ZNF528, ZNF384, SELE, TNFSF14, NPW, CRABP1, CHRM3, RMC1, SPINDOC, ALG11, HLA-DRB5, HTRA4, GMPS, CDC123, HERC6, SLC25A23, NCF4, RTL8A, L3MBTL1, CAPN7, ATXN7L3, DENND1C, CD1C, LSM7, NKG7, TBX1, CAPNS2, KCNQ1, UNC93B1, EIF6, LSP1, MRPL12, DUSP4, SHISA9, TDRD7, NUBP2, TADA1, AGAP4, ABCA7, SLC4A3, HMGXB4, MIS18A, HOMEZ, BCAS1, FXR2, CYB561D2, ZNF253, SLC6A17, CYP1B1, SLC6A8, PNMA1, WDR31, KIFC1, FCGR3A, ZW10, ZC3HAV1L, SPOCK1, ADAM33, DPCD, DHX34, FOXM1, KICS2, FOXQ1, TCP1, CCDC85C, TICAM1, SLC5A6, C2CD5, PROSER3, PTPRZ1, DPP3, CALM3, FGGY, ZBTB48, PCDHGA5, LPCAT1, RPSA, TXNDC11, CCNJL, MLH3, ITPR3, FOLR2, XRCC3, OR1I1, PLEKHO1, HOXB3, RECQL5, CD320, COL22A1, SLC27A4, HSPBP1, ZKSCAN3, SLC25A25, PFN1, EHD4, ZBTB22, SYCE1L, CAMK4, MED24, FHIP2B, EGR1, TRHDE, ZBTB9, PSMA6, CSF3, CD247, PALD1, LHFPL1, RRBP1, EEF1D, FOS, DTYMK, ZNF772, LURAP1L, ITGA3, LMNB2, FAM3D, AGPAT1, MB, ABCA10, PTGES2, MSH6, LST1, FARP2, CFAP47, ASB2, OR7C1, RNF39, ZC3H12C, CRACD, PABPN1, SPINK2, CPB1, LILRA2, KCNN4, TXLNB, RNASE1, RABL2B, DAAM2, ZNF791, PLEKHA4, ZNF727, GIMAP4, NECTIN3, H2AC14, LDB3, GLI1, UBE3C, B3GAT3, GRIN2D, FKBP4, ZNF703, TAF6L, PTGFR, RUNDC3B, NCSTN, TMEM176B, CCDC152, METTL25B, RABL2A, STT3A, CLSTN3, CD40, LMF2, GPM6A, OTULIN, SMN2, SSTR2, POLR1E, STX5, HAP1, SFMBT2, KLK10, CIB2, LAMA3, KDF1, ATXN2L, CD40LG, SPAG7, KIAA1143, GXYLT2, VWA5A, TCF7L1, ITCH, SMG7, DLG4, CALB2, TSPAN7, QTRT1, TSPAN18, SYT14, NAV1, BRDT, LEMD1, RAD51AP2, KATNA1, PPTC7, PSMC3IP, RCN1, LCAT, DUS2, DOHH, CD22, CREBZF, CBLN3, GPR85, DYRK3, CHRNA1, LAIR1, CEP131, RAB11FIP1, CIMAP1B, NFE2L3, BCCIP, NASP, BIN3, ZNF556, SPTBN2, KCNMB3, ECH1, TMEM132B, EHBP1L1, CEP55, SLC75A1, SIRT6, KRT17, SYNPO2L, JCAD, LAMTOR2, TSEN54, ABCA2, LPCAT3, NCAPH, BCL10, GIGYF1, TTC33, CACHD1, C1QTNF6, MT1F, RECQL4, BSN, TGFB2, ZNF502, KCNC4, POLQ, PPFIA1, REV1, TPO, CRIP2, SIRT3, CILP, PRMT1, ZNF738, CD37, TLE5, MS4A6A, HPS3, ILK, DOCK1, MOB3C, HEPHL1, CALHM5, ARMC7, MED16, SPX, PSMB9, POM121, SLC26A11, INTS15, HBB, ACTL6A, CBLC, CCDC38, ADAMTSL2, MED15, PRKAG1, ZNF385B, CDH1, UPF3A, ERF, SENP5, KCNK10, TUBGCP6, SEC61G, GTPBP2, ZC3H15, RGMB, OGG1, MORC4, PYGB, FOXA1, ATP9A, CKMT1B, HECW1, STARD3, P3H4, XKRX, ARHGAP8, VIPR1, ANOS1, SCARB1, TRPV2, MED27, PLAAT3, NKIRAS2, CD63, AP5Z1, ZSCAN25, DUSP6, HEATR1, ASNSD1, RPUSD2, MEI1, BCL2L12, CASQ1, CYP4X1, ALDH1A3, PPP1R12C, C1orf216, SUMO3, TBC1D32, TNFSF13B, SLCO4A1, HHAT, USF1, SAT2, ADSS1, HNRNPAB, RUVBL1, POU6F1, CDYL, DSC1, MT-ND5, ACTR3C, PCED1B, ZNF530, HLA-DPA1, MORC2, PRKACA, KISS1R, STX8, NEB, DEF6, UBAP1, JAML, FGD3, IGFBP2, ZNF134, KLK5, DLG5, STARD8, SLC2A4RG, NUBP1, SLC25A28, TWIST1, STXBP2, CEP20, RSPH9, NDUFA13, CSNK1G2, ID1, GEM, NEDD4, RORC, CYB5R3, SRBD1, TRAPPC10, GMFG, BOP1, VGLL4, CST1, GYS1, HYPK, GLIPR2, UCP3, WDR13, CEP350, AUNIP, MT1E, PLD3, DSG2, MAT2A, SPINT1, HAS2, AURKB, JOSD1, EXOC3L2, SNX12, C20orf204, WSB2, TMUB1, BRD9, TCL1A, SLC49A3, DLEU7, RRP12, ESPL1, ASB13, CST6, WNT7B, PRLR, ATG16L2, PILRB, SBSN, CDH24, ABLIM1, SHISA6, ADAM8, MT-ND4L, ACSF2, CIC, TECPR1, H1-3, TMEM120A, CRACR2B, MT-CO3, CPQ, MT-ND4, CLIP3, POLR3GL, MFAP5, NUDT8, PTPRU, ARHGAP45, PLEKHO2, ST18, LIMD1, TWF2, ZNF527, PSMC3, ZNF587, NBPF3, GNB5, ZNF519, LCE2C, ZCCHC3, OSCAR, LY86, CR2, THYN1, ENOX2, FCGR1A, CYCS, MMRN1, DIRAS3, CST7, PSMB3, ACADS, NDUFS6, SMYD5, APAF1, AGBL2, SGCA, CALR, ACADVL, TUBA1B, RCBTB1, C10orf143, ARID5A, RAC2, CDCP1, ZNF573, IMP4, PPP2R5B, TDRD10, ZDHHC4, PIGP, GABRE, IER3IP1, GRIK3, PSD, YJU2, SLC10A6, MGAT4C, LEMD3, SRSF5, LCMT2, ZNF550, KDM6A, DCAF8, NRN1, CCR10, LTBP4, TFE3, KCNJ14, REEP4, EFNA4, TRMT1, CD1E, SLC43A1, EDA2R, KRT24, ZC3H12B, VWF, WNT3A, LRRC15, C11orf21, RPL41, ZFYVE21, CHLSN, HK2, TALDO1, UBE2Z, MRGPRX3, CDKN2A, B3GLCT, SLC35F1, IL11RA, ARPC1A, CALU, CORO1B, ID2, KAT2A, RPS12, TPD52L2, KMT5C, UBB, EEFSEC, GPRC5C, RPTOR, CD4, SPDL1, ZBTB47, CDKN1B, TRABD2A, PRUNE1, LRSAM1, ATP5MJ, ALOX5AP, CASQ2, BET1L, GCH1, MARCHF5, LRRC3, TOR3A, LAMC1, TTC4, ERVH48-1, KRT6B, MT-ND2, ISYNA1, PTPA, ZDHHC1, IGSF9, MRC2, BBS5, ABT1, INO80E, WTIP, LPCAT4, PEX19, PI15, EEF1AKMT4, ZNF726, KCTD20, CXCL9, ANK1, ITGB2, MEX3A, MYH2, STK24, HOOK2, PIP4K2C, NUCB1, MVB12B, H2AX, RSPO3, SERPING1, SCNN1B, ITGA6, NUP210, CROCC, STON2, LSM14B, FMC1, NDRG2, FAAP100, SEC13, NDUFV1, ZSCAN32, GLI4, ARHGEF10L, TXLNA, ITK, GLYATL2, FAT2, PPP1R15B, INAVA, PRDM5, NOL12, ASF1A, TBKBP1, MYOZ1, LZTS3, CDH5, RS1, SCAP, C1orf54, LTB, TTN, ACTR5, SEMA4C, CENPI, CILP2, KCNH2, REEP6, CNFN, TMEM126A, SMPD3, NOP10, VNN2, SASH3, FBXL15, DNAH17, STAP1, SRSF1, SERTAD4, ZNF598, SLC16A9, LGI2, INTS1, KIAA1549L, NPTXR, SLAMF1, CDK5RAP3, BLMH, PIK3R5, PFDN2, FOXO3B, UQCC5, SMARCD2, SLC25A1, PCLO, NECTIN4, HELB, MRTFA, PROC, KLHL4, H1-4, DNMT3B, BMP3, PNISR, ATAT1, ST6GALNAC1, NEIL1, RALGDS, CD70, EBLN2, RGP1, CCDC170, P2RX5, MCM7, CIMAP3, AP2S1, SELENOK, JUND, PHB2, ALOX5, CCDC200, ANKRD16, OS9, MCM5, SDK2, KCNMB1, DYNLT2B, APPL2, VAV1, SLC17A8, PDCD5, ZFP92, THEMIS2, MTBP, CCL13, ARHGAP27, PRKRA, PRAF2, SMIM26, PXN, CCDC124, XKR4, NPR1, PNOC, TREM2, MFSD12, SLC12A7, DSG1, PIGN, PADI1, CD14, CSKMT, ZNF280B, GFUS, RFC4, TP53INP2, JTB, CEP128, FAM167B, GDF15, PRKAR1B, IDH3A, C5orf15, MUC5AC, COMMD5, TNFAIP3, C19orf18, CCL22, SECTM1, FADS3, CERKL, ACAT2, ULK3, KANSL3, CALML4, FANCG, GPSM3, MYL11, CCT5, BCAM, XRCC4, SLC35E4, VENTX, COL17A1, SLC35E2B, CKMT1A, AUTS2, FBXO4, NRIP1, TXNDC16, CDCA7L, POM121C, ENDOD1, SOD3, CD33, DDX39B, ARRB2, ABHD17C, RPL36, PDLIM7, VSIG4, MYO18A, MCAM, OLFML3, THAP8, PLA2G7, STK11, SH3BP5L, CEACAM7, GANAB, RPL17, FAXC, RGS4, LOC102724594, H2BC4, MTLN, SPRY4, ATP5PO, KCNAB2, ZNF182, ATP5MC2, RCC2, CIT, TEF, SLC16A5, SRM, CCR5, PANK4, TMEM51, ZNF774, BTBD10, ARL5A, DCAF1, RDH11, TJP3, LINGO1, MBOAT7, TSC22D2, SOCS3, FHL1, MPV17L2, SRSF12, INTS3, TXNRD3, RAB3B, BHMT2, NT5C2, ISG20, ZNF559, KRT75, RAI1, SMIM10L2B, WNT4, B4GAT1, EEF2KMT, CNNM2, RAD23A, ELK1, COX17, FAM221A, HSPB7, IL6, ANLN, RASGRP2, DRG1, MGST2, CLCN7, SIGLEC1, SLC25A10, ELN, TNFRSF12A, RNF187, KLHL31, TBX21, MRPL37, LMTK3, CDV3, IFFO1, TNFRSF11A, PBX2, FPGT-TNNI3K, ADA2, AMOTL2, PLXND1, MYEOV, TNFSF10, ZNF512B, MFAP4, ATP6V1B2, C1QC, ACSL5, IDUA, DUOX2, ST6GALNAC4, RFC2, TARBP2, PLAC9, THBD, ANKHD1-EIF4EBP3, BECN1, GSTM2, PLGRKT, MMP9, GPR183, FLG2, MYH15, RNF212, PEX39, MYBPC1, GALNT14, KRT16, IL7, JUN, RPUSD1, ILKAP, ENPP1, SDSL, CYP27A1, DRG2, BOLA3, BASP1, UBR4, UBA1, APEX1, C1orf115, CCL16, NOTCH1, SGIP1, HSD17B2, HLA-DPB1, LAPTM5, GAREM1, LILRB2, CDH13, PLA2G2D, TRIB2, YY2, SACK1G, FJX1, MAPK8IP2, ZDBF2, NAGPA, NDUFA8, ANKRD36C, SPIRE1, NUP88, SDK1, CDC25C, SRA1, ARSG, HAPLN1, VRK2, CXCL11, GGT7, LYNX1, NAT14, SPI1, EMC2, AATF, CTPS2, FIBP, SLC39A8, L3MBTL3, CDKL2, ST3GAL4, TCEAL3, GRPEL1, CRISP3, MEFV, CLDN7, MAMSTR, AQP9, CKAP4, ZNF76, GUSB, HLA-DMB, DONSON, H2AC20, R3HDM4, COPZ2, SERPINF1, ZNF397, SIPA1L1, ZNF609, RUNX2, ZNHIT3, STK38, TMA7, GNG7, CNEP1R1, SEC22B, GPR156, ANXA2R, NTHL1, TP53I13, COL6A3, OSTF1, TESPA1, SH2D1B, IRAK1BP1, MUC21, RUSC1, ZNF569, RGS13, IFT56, FOSB, SENP3, INAFM1, C8orf33, FUT3, ATPAF2, HTR2B, PRDM4, MC1R, TMEM219, TSC22D4, ETFRF1, MINK1, UTS2, KIF21B, GAS2, TPT1, DUSP5, XAF1, ARHGEF17, LIG3, FST, IER3, PRPF4, PLK1, SLC10A7, ADGRD1, ZBTB16, CARD11, UCKL1, MMP17, ARMC5, CENPL, TMEM223, LGALS2, PRICKLE3, CEACAM5, CXCR4, TMPRSS2, TRRAP, FGR, JMJD4, MYD88, ZNF583, HLA-DRA, RPL22L1, PRDX3, IPO4, KIF18A, KMO, LCE3A, CEP63, WDHD1, EVC2, PIM1, MAP10, TMEM178A, MUC4, ATOH8, PRKAR1A, LIG1, DDX11, TENT5B, CUEDC2, SIT1, PDZD7, IL19, MCM3AP, CREB3L4, HPF1, ERH, CLDN11, GPR137, BATF, CLPP, APIP, AHCY, AKAP6, RHOH, SLC27A5, IGFBP4, ZNF680, CCL18, IMPDH2, PDE1B, TNNT3, PIH1D1, PSMG3, JOSD2, KATNB1, FAM174A, PPARD, KIRREL1, CCDC39, NRSN2, C16orf54, AK1, PDE9A, TMEM273, ASPSCR1, PIK3C2G
Column: MCO2-7-e70582-s001.xlsx-S4-Unnamed_16

Paper: PMC12802090 (part 2 of 2)
